Paper: PMC2750235
Gene lists read by software from the paper's tables and supplementary files (Rummagene). Names were converted to human gene symbols, whatever the organism studied; row order is not kept.

Column: zdb2414.nxml--Nearby_gene
Caption: our cohort, namely, TCF7L2, HHEX-IDE, PPARG, KCNJ11, SLC30A8, IGF2BP2, CDKAL1, CDKN2A/2B, and JAZF1 (4,6) (**Table 1**)  Quantitative association results for previously studied type 2 diabetes risk alleles with birth weight in the European American cohort (n = 5,465), sorted by chromosomal locationPPARGIGF2BP2CDKAL1JAZF1SLC30A8CDKN2A/BHHEX-IDETCF7L2KCNJ11
Genes (7): SLC30A8, TCF7L2, CDKAL1, KCNJ11, PPARG, JAZF1, IGF2BP2
